Paper: PMC8066293
Gene lists read by software from the paper's tables and supplementary files (Rummagene). Names were converted to human gene symbols, whatever the organism studied; row order is not kept.

Column: pharmaceutics-13-00453.nxml--Name
Caption: were evaluated and a total of 12 conjugates (C1–C12) were synthesized as shown in **Table 1**  Overview of conjugates. PEI = polyethyleneimine; EE% = encapsulation efficiency; CE% = coupling efficiencyC1C2C3C4C5C6C7C8C9C10C11C12
Genes (8): C12orf57, C2, C3, C4A, C5, C6, C7, C9
